Gene lists read by software from the paper's tables and supplementary files (Rummagene). Names were converted to human gene symbols, whatever the organism studied; row order is not kept.

Genes (6): TMEM175 PARK7 PINK1 PRKN LRRK2 GBA1
Column: 41531_2026_1507_MOESM1_ESM.pdf-2-Gene

Paper: PMC13796284
